Gene lists read by software from the paper's tables and supplementary files (Rummagene). Names were converted to human gene symbols, whatever the organism studied; row order is not kept.

Genes (2243): CDS2, GRB14, AUP1, ATP5PF, DMTF1, ITPA, YLPM1, CYB5R4, PLXDC2, SRP72, UBAC2, CMTM5, CHD2, DDX56, PRPF38A, ATXN2L, CCT4, CALR, CALCOCO1, PHKB, THYN1, HLA-B, KTN1, EHD1, ARID4A, AFF4, CNOT8, RPS23, SEC63, SYPL1, BIN2, RPL36AL, KIF3C, NOL8, CEP350, MTFR1L, UNC45A, SSBP1, MSL3, BRK1, PRSS50, CMC1, TSG101, MARCHF2, ARSA, LEPROT, MAST4, CTNNA1, ARHGAP30, LSM7, ABCC4, BPTF, TBPL1, C1orf198, N4BP2L2, EIF3E, SAT2, G3BP2, ADSL, RAC1, ZER1, PDE5A, WDR33, TM9SF3, PRTFDC1, RPL12, PCTP, MINDY1, HNRNPU, EMCN, FBXO7, PGD, LY6E, FANCA, ACCS, SRRT, PFKM, MLLT3, PBDC1, MAP3K7CL, NELL2, TUT7, IL16, TYROBP, ZCCHC7, PDK3, PRPF6, APBB1IP, NCOA7, HK1, ANKZF1, GATA1, NDUFA1, PCNP, RNH1, TMF1, NSD3, RAB11B, ATP6V1A, NFKB1, CHD6, BEX3, MICAL1, PRKACB, ME1, GIGYF2, ATOX1, PABPC4, STAT6, MPST, VIL1, TUFM, PSMB4, LY6G6F, AIG1, NCOA4, RGS6, TTC14, CD55, CLNS1A, NDUFS3, RPN1, OGT, GBP5, IP6K2, NT5C3A, TTC33, PRPF39, SASH3, GUCY1B1, TBC1D23, LTV1, NT5C2, CAPZA2, TBC1D9B, TTC7B, BTF3L4, AKTIP, DYNLL1, ELP1, CIB1, IFNGR1, CUTC, SELP, ANKRD17, USP3, YIF1B, NCOR1, NDUFB11, NPM1, PHTF2, SOAT1, MTPN, RPL31, SAMD3, MYCBP2, CHD1, TEX9, CNOT2, PHF21A, CLIC3, SMAP2, MRPS9, LRPAP1, NPEPPS, DNAJB11, RPL3, COMMD6, EIF3G, BLTP1, MFF, EEA1, RPL13A, LTB, ARL6IP5, TMX1, SHKBP1, AP1M2, RAB29, CCL5, GTF2F1, MICU1, MRPL20, LYST, EIF5, NBPF3, AP2M1, BST2, MRPS21, TMOD3, CEP20, ETFA, TARS2, EGFL7, WDR13, LIMD2, ABHD5, MFAP3L, LGALS8, TRRAP, CPQ, SRI, PRKAR2B, ANKRD36B, ADIPOR1, TLE5, TMEM11, UBXN1, BAP1, TMED3, RPF1, PTMA, SRSF5, HMGB1, HLA-DMB, CMC2, SSR2, USP39, ATP6V0A1, TOPBP1, TDP2, SELPLG, SYMPK, PPP4R3A, GTF2H5, SECISBP2, UNC50, MYO1F, PLAC8, ARLN, PAK1IP1, MAP1B, FCER1A, UBR1, ARL2, SFSWAP, SERF2, MPPE1, SCOC, GCN1, NAA16, SNX6, EIF3L, AKAP9, NME4, ATG16L2, ROCK1, FARSB, IFITM3, SRP9, SLC25A36, FCMR, ZSWIM7, PAXX, HDDC2, GPX4, BRD2, LCK, PDLIM7, DDX5, R3HCC1, PPP6R1, HNRNPA1, OST4, UBE3A, TRPV2, SMOX, SRSF7, U2AF1, WDR26, SLC50A1, NDUFA5, TIA1, PCMT1, RPL4, NPRL3, RPS11, REXO2, RAP1B, NKTR, SF3B2, RBM8A, EBP, DRG1, DPEP2, ATP5MK, RPS6, SMARCA4, GMPR, SAFB2, TNPO1, LANCL3, MPC2, TSPAN13, CALM3, DDX21, CNTRL, VPS13C, ADI1, NAAA, HEATR5B, MSN, YWHAZ, TPR, INPP5B, CARD19, AKR7A2, PPP2R2A, ZBTB16, RPL9, TMEM43, COMT, TFAM, HYAL3, SRPRA, RPLP1, ANKRD13D, OSBP2, SH3TC2, PREX1, HLA-DRA, GPN1, CYB5D2, SCAPER, SUPT20H, OTUD5, MICOS13, DNAJC4, RPLP2, ATP6V1G1, MYO1G, RALY, RSRP1, ATF4, SRSF2, MAPRE2, CYBA, TPT1, PLTP, SUGT1, TBXAS1, SLC22A23, CWC15, PIGK, MOB1B, BIRC3, CHLSN, INPP5D, HSPA9, PPIA, EIF2B3, PFDN2, LAMP2, DAP, PGAM1, PPIH, NPRL2, TNS3, SAAL1, MRPS15, ISG20, CCDC12, TMEM204, CASP8, RNMT, DDX18, STK10, TXNIP, MYL12B, NNT, CYB5R1, KATNAL1, SETD5, TAF1, SP140L, HAX1, BIN1, THOC6, UBL7, SLC25A6, RBX1, SEC14L1, EIF4G2, NPL, ZFAND2B, BROX, SNX14, TRAPPC3L, GABARAPL2, NOAZFP, UNC13D, PDCL3, VAPA, WASHC3, NFATC3, VPS28, NUP42, B4GALT3, CAMTA1, RPL34, RHEB, C15orf40, UBA2, UBR5, RAB8A, DDX17, ATP5MC2, CDK7, UBL5, TGOLN2, UBE4A, PYGB, MAN2A2, LMBRD1, RNASET2, CIAO2A, RBBP4, HBG2, TTC39B, EIF4G3, DENND2D, PTCRA, ARHGAP9, ABTB1, CD3E, PRDX5, MSRB3, LGALSL, TTC3, DYNLT3, CDKN1A, HMOX2, DSTN, FAU, SEC11C, UXS1, PDGFC, AAMP, CRLF3, YPEL5, SERPING1, HSD17B12, GSTO1, ARHGAP26, RPL8, TSPYL2, GRK2, L3MBTL1, AP3D1, TUBB2A, TRMT112, MEPCE, RAP1GDS1, UFD1, MORF4L1, TUBB, AP2S1, QRICH1, SP2, TOP2B, MEAF6, KRI1, TMEM230, ATP6AP1, DAB2, PRDX6, RPL23A, CETP, BLOC1S6, HSDL1, TBC1D13, TMEM185A, CD53, PRDX2, XAF1, HPS1, ITGB7, YWHAE, RTF1, COPS3, PADI4, NOB1, ANXA3, RPL37A, GTF3C6, MS4A6A, UQCRC2, RAB6A, BNIP3L, CNIH4, SLC4A1AP, ARHGDIB, VCL, AGGF1, NOC3L, DMAP1, NPTN, IL7R, OSTF1, SFXN3, CD3G, PTP4A2, FTL, SYNRG, SGF29, IDH3B, PPP1R2, RNF213, SH3BGRL2, TADA3, PEX3, DDX55, FXYD3, LDLRAP1, MEA1, UBE2L3, DGKA, ZYX, AATF, FYB1, HBQ1, DNAJB12, GSTM4, FOS, ERP29, ESYT1, KIFAP3, MRPL37, PTPRC, DHX30, SLC25A3, CDC25B, LSM5, DRC8, SMPD1, SP140, MFSD1, PNPT1, HARS2, PTGIR, CD79A, NOL4L, MMP1, TXN, PFDN5, CFL1, HTATSF1, GPR108, RAB31, DGKG, FCRL3, NOP56, CLMN, RPL7, ILF3, ABI2, ANKRD11, NOP58, APMAP, CXXC1, PBXIP1, SPOCD1, AP1B1, IQGAP1, SUMO3, FMNL1, TMEM167A, FAM162A, BOD1L1, IDS, EIF3B, ESF1, DDX1, SH2D2A, CCNL1, MITF, MAP4K1, RPL10A, ACP1, HLA-A, VCP, EGF, TYK2, HEXB, SBDS, ELP2, DCAF6, SNRPG, RNPS1, SKAP1, SIAE, TOMM7, NUDT21, OSGEP, NIPBL, KLRD1, TMEM219, MYDGF, SNRPB, COXFA4, FRMD3, TLR5, SSR4, HSPB1, F2R, NAE1, PDLIM5, IL27RA, DMAC2L, MOB1A, MTDH, UBC, DAP3, LYPLA1, LRRFIP2, CTSA, SPDYC, RPS15, ARF5, C1GALT1, CD48, ERGIC2, SRSF6, STXBP2, FAM32A, ARHGEF12, HELQ, RPS5, TSC22D1, IK, STAT4, DPY19L1, CXCL5, CCDC186, PLIN3, PNISR, ADAM9, ERAP1, WIPI1, NRGN, IVD, CCL4, WDR1, KIAA0513, VPS36, HLA-DRB1, CARS2, CENATAC, EZH1, NOL12, JMJD1C, PTPN2, CMPK1, RIGI, S100A6, VCAN, PRKD2, AIMP1, SKIC8, ZC3HAV1L, RPL23, BMP6, ATP5MC3, RAB6B, TTLL7, AP3S1, SRRM2, DHX29, AGBL5, CD99, CCNL2, PRPF38B, NINJ1, GNG2, TMX3, RACK1, SLC20A1, CSF3R, SMC5, MYO15B, STMP1, RBMX, TMEM91, RPS7, PYGL, NDRG3, AP1S2, RPL13, NENF, RHAG, FASTKD4, QTMAN, BECN1, HERC4, MAD1L1, BAZ2B, CCT5, IRF3, SGMS1, IL10RA, ZNF106, HEATR1, DENR, B2M, PRPF3, WDR46, TBC1D20, CD63, PRKAR1B, GNB5, SERPINB6, TRAPPC8, RPS20, GFI1B, CENPC, SIPA1, VDAC3, GTPBP4, HMG20B, AIP, PHB2, MLXIP, SNRNP200, ZAP70, ANKRA2, LILRB1, MRPL24, FNBP1, LXN, SSH2, COX7C, ACCSL, UBLCP1, DHCR7, POLR2E, HK3, TNRC6B, ELP5, TMBIM6, KIF13B, ABCD4, IARS2, CRBN, MPP1, ATP5MC1, SCYL2, ANP32E, ARHGAP6, KATNB1, HADH, ZDHHC12, ITGAL, CANX, PTCD3, CAPN2, HSBP1, BEST3, BIN3, SOS2, CD226, GPI, FKBP8, DOCK10, ABLIM3, USE1, SERINC3, TSC22D3, SUSD3, RPL30, CDC42, FTH1, DCP1A, MFAP1, ARAP2, DGLUCY, SLC6A6, PSMD6, SRSF3, CD300A, CDC40, RSL1D1, CREBBP, KLRB1, ATR, RAB32, HSPA5, RPL22L1, INSIG1, CARD16, PFDN4, ALDOA, NUP107, GLIPR1, AOAH, EIF5B, DNAJC17, NCKIPSD, CCDC69, MRPL11, EP300, GPX1, COX6B1, GLUD1, PGGHG, TDG, NPC2, TRIM28, PEF1, RIOK3, CPED1, SNRPD2, LY9, MAOB, EXOC1, CTC1, PPDPF, C12orf75, REST, PSMB8, ACTG1, CEP95, NDUFS4, IWS1, MKNK1, ATG9A, DIAPH2, RPS14, IMPDH2, RSU1, TMEM50A, FASTKD2, SETDB2, PPT1, PRPF40A, LSP1, RGS10, VPS37A, ISCU, HOMER2, CUTA, CDK5RAP1, RBPMS2, SLC25A38, RPS12, SRGN, RPS29, FCER2, NQO2, HSP90B1, CAMK4, MIA3, ESAM, RPL10, MRPS5, CREG1, RPL35, ISCA1, EXOSC4, LARP7, CSF1R, CLN8, NOP53, NELFCD, PPP1R10, MTO1, ATP9A, RPS15A, DNAJC19, BLTP2, ALDH9A1, NUP88, EEF2, ZDHHC6, CD86, NACA, MFSD2B, FTSJ3, PRKDC, G3BP1, PHB1, GBP2, SMG1, EPC1, NIPSNAP3A, GNLY, SAP30BP, SEC23A, PTPRA, SCP2, BRD8, GNL3, RABGAP1L, LSM1, RIF1, ITSN2, RAB13, PDCD10, FABP4, CDC42SE2, GLOD4, ALOX5AP, TEP1, TOMM22, MBD4, PPBP, AKAP19, MAPRE1, TAGLN2, RPS27, TMSB4X, CYLD, EIF3K, WDR70, PYHIN1, LMNA, PLA2G12A, HIGD1A, PSMA5, LAPTM4A, AQP10, SIRT2, DTNBP1, STING1, PRMT2, IPO5, METTL17, RASA3, CAV2, ANXA6, TMEM131, NUP155, DBNL, PDIA6, KLHDC8B, SELENOW, SON, WIPF1, KDM4C, TRAT1, KHDRBS1, H3-3A, NAA38, ASNSD1, GOLGA7, THRAP3, NFE2, VAPB, ABCC3, FCGR2A, GIMAP5, C12orf57, IQCB1, GNPTAB, COX5B, SART1, TOR1AIP1, CCR7, SSX2IP, SF3A3, ABCC5, COMMD1, G6PD, RPL5, SNRPD1, APOBEC3C, S100A4, LEF1, PSMB10, SERPINB1, CCND3, MFNG, SQSTM1, RAB5B, GNL3L, MAN1A2, RPS26, CAPZB, MGST3, MDN1, PRELID2, ABCB7, VWA5A, CHMP1A, GTF2A2, VAMP7, PARP8, SLC66A3, TUBB1, SIGIRR, COP1, EIF3D, AP3B1, GFM1, ARL15, ITM2B, TAX1BP1, UVRAG, DDOST, TMBIM1, MTRF1L, PROS1, TOLLIP, MDM4, RBM5, ATP5F1E, ANKRD36, DRAM2, CALD1, ENKUR, PIP4K2A, PGK1, AMFR, DRG2, NUP210, LMAN1, TRIP11, FHL1, MTMR2, RANBP1, CD3D, ADCY3, EIF3M, PCF11, LIMS1, RAB1B, PNKD, TCF7, SNCA, PHF3, SFPQ, XPO6, FMO5, LYPLAL1, MRPL22, BRWD1, GIMAP4, SYF2, CSDE1, ATP11C, TMED4, SOD2, SNRPA1, TOM1L1, HOOK3, IFI27L2, GSTM5, RBM18, KCNMB1, TMEM147, SWI5, TRAPPC1, PRKAR1A, UGP2, PIBF1, CWC27, SYNE2, RPL11, BRD7, AK3, MRPL52, MOB2, SEC24B, OAZ1, NUCLEOLIN, RPS13, METTL22, ANKRD26, DHX15, WASF1, NDUFV1, ANKRD44, PDLIM1, PRDX1, RPL36, EIF2AK4, RPL27, NOL11, STT3B, UBL4A, FUNDC2, RSPH1, ARHGAP15, TRAM1, UTRN, ATP6V0D1, ARB2A, SMARCB1, SMARCA5, PTK2, RBM17, C21orf58, PHACTR2, UBTF, HTATIP2, ERMARD, CWC25, MPHOSPH8, DYNC1H1, BSG, ARPC1A, TRAF7, LEO1, DDX27, TMEM208, STMN1, HSPE1, ABCF3, MRPL55, CAPN11, EIF3A, MRPL1, BABAM2, UBQLN1, GPATCH4, SPX, TXK, DMTN, TPGS2, ERGIC3, ITFG1, NSMAF, MTOR, MCM7, ATP5F1A, ATP2B1, MTHFD2L, FOSL1, SLC38A1, ANTXR2, UBE2J1, HCFC1R1, MYO9A, RBL2, EIF4E2, MTHFD1, F8, TUBB6, MGAT4A, BUD23, MBNL3, HBD, CLIC4, ARPC5, ATP2C1, PNP, SKAP2, LGMN, RNF115, CAPN1, MCTS1, SGK1, STAT3, M1AP, GGTA1, PRP4K, ADGRG1, CGGBP1, TTN, NRBP1, LARS1, EEF1A1, DUSP6, SNAP29, CD27, AGO1, RBM39, HM13, GZMB, GLG1, SLC10A3, SNRPF, INO80D, GSTM3, DKC1, FKBP2, PDCD5, PTTG1IP, AGO2, ATP6V1E1, RHOC, HSH2D, CYCS, EMP3, TRIQK, PA2G4, LSMEM1, FAF2, PF4V1, LOXL3, DHRS3, RPL22, RBM10, NAPG, EXOSC1, CALM1, MYH9, RPAP2, ID2, CNPY3, HLA-E, ARF1, RPS18, WBP2, MAP4K2, CCDC141, LIPA, HSPA4, ZCRB1, LDHB, SH3BGRL, ALOX12, IFNAR1, FMC1-LUC7L2, PBLD, TPM1, APLP2, RSRC2, TAGAP, GET1, ARRB1, XAB2, TMC6, EXOSC10, BCLAF1, CR1L, SSRP1, C11orf58, DNAJC10, RPL38, RAB7A, ASCC3, NIFK, SUMO2, EIF3F, LAMTOR1, RDH11, RANBP2, CST3, TSTD1, TPP1, HMGB2, ARF4, CD19, RNPC3, AFAP1L2, GP9, PPIG, CALM2, PPA1, PTPRN, KIAA1191, CD163, RPAIN, CDC5L, PRPF31, KANSL2, BCAS2, SYNGR2, PPWD1, PSMC6, SH3BGRL3, CDC37, MAPK1IP1L, CDK5RAP3, AGPAT1, SEMA4D, TSPAN3, C1orf162, RILPL1, DUT, NUCB1, KMT2E, RBM25, PARP1, FAM133B, LRRK2, ITGA2B, DDX46, NCAPD2, PCM1, OR2B6, PDIA4, PRAM1, SLC25A30, INTS11, SYNE1, NDFIP1, SEC11A, DCLRE1C, BARD1, XPC, MTERF4, ZC3H13, PHIP, DDX10, RALGPS2, MCM3, RPL21, DAZAP2, MADD, SRRM1, MAP1A, U2SURP, LEPROTL1, MEIS1, SRPK2, UCP2, ZNHIT3, APEH, DNAJB6, CYP20A1, IL2RG, MON2, RPS2, GNAO1, RHOA, TMEM50B, POC1B, DCTN4, HOPX, ANKRD28, VNN1, CUX1, BLTP3A, PGRMC1, HIPK2, IL32, ARNT, POLR2B, ACTR10, H2BC12, APOBEC3G, LCN2, MAP3K1, ACER3, GCC2, SMS, CYB5R3, HERPUD1, AKAP13, MCM2, PSMD2, PRKAB2, FAF1, SH3GLB1, GTF2F2, CCDC174, MRPS18B, HSPA8, UBE2D3, ATP11A, SMARCAD1, NDUFA12, LMAN2, ZCCHC17, YWHAQ, ITPRIPL2, PTPN6, PFN1, NDUFAB1, HNRNPD, LIPH, NSMCE1, LIG1, PTGES3, ZFC3H1, CA1, MCUB, COMMD7, HPSE, ABCA5, PLA2G4C, PNN, SAFB, HLA-DMA, BEND2, CYTH1, MMD, ZNF638, NR3C1, TMEM140, REV1, DCUN1D1, CPLANE1, CNN1, TRPM7, H2AC6, XRCC5, QSOX1, GGNBP2, NUDCD2, MYLK, SUSD1, BCL2L1, CALU, LRPPRC, MGLL, DNTTIP2, POP5, TANGO2, IFI27L1, PHF6, ACOT7, NGDN, AP1G2, ZNF778, FSTL1, NDUFB1, CMBL, ZNF367, TIMP1, H2BC11, RRAS, BAD, RFC1, RAB10, MYL9, ARMCX6, SMC6, ITK, KMT2A, TCTA, PTPRE, STAB1, UIMC1, SYNCRIP, PEAR1, ZDHHC4, CEP57L1, RPS4X, TRAF3IP3, DEFA3, PKIG, SPEN, ETFRF1, XPNPEP1, TAF1D, TEX264, TRAPPC2L, SAMD9L, SRP14, DHX16, RGS2, RICTOR, HPF1, ARHGEF1, R3HDM4, ZFAND5, RPLP0, ZRANB2, PLAAT4, THEM5, NUMA1, SLC9A9, PSTPIP2, PPIB, HSPH1, TCEAL9, SEC61B, USP7, HCLS1, NLRC5, SAT1, RPS28, CCT7, ARG2, CERS2, BSDC1, USP16, UPF3A, LYAR, CD79B, OSTC, UBE3B, KNTC1, PIP4P2, CRYM, PMPCB, ACIN1, RTN3, RBM6, UBB, AKIRIN2, FRG1, RPS21, MCM6, CARD8, SORL1, SCN1B, MRPL39, FKBP1A, HINT1, PATJ, FHL2, PKN1, LRP10, SLU7, L3MBTL3, SKP1, PCSK6, FUBP1, GPSM3, STOM, VPS8, RPL7L1, USP8, SLIRP, NBPF10, STARD3NL, RASA2, ELOVL7, TUBG2, RPL7A, CRNKL1, ADA2, TBC1D10C, TNKS2, SPARC, FLNA, PHAX, FIP1L1, EMC7, CASP6, NUP153, ITGA4, TBCA, PPP1R21, EBNA1BP2, RAB37, XRN2, ST6GAL1, PTP4A1, EML4, NUP133, SORD, NXF1, HACD4, ARID4B, SHPRH, ARMC8, CLEC2B, UTP6, PCNT, DNAJC13, ODR4, CEP85L, ARID5B, PPIL4, HLA-F, EWSR1, DYNLRB1, GZMH, IBTK, VPS26C, CAP1, PCMTD1, CD151, ATP6V0E1, FSAF1, SLC11A1, TPM2, MARF1, FOXP1, CETN2, RPA3, CEP290, TBCB, NHP2, RABEP1, SUCLG1, TMCO1, UQCRB, FAH, PSTPIP1, NDUFAF3, ICAM3, RPS8, NASP, RAB4A, CLU, STT3A, CEP44, PPM1N, TMEM106C, CUL2, POLR2G, MBNL1, APRT, KLF6, KPNB1, ERC1, NSUN2, CWF19L2, IARS1, RPL35A, SH2D1B, KDM5A, GOSR1, CD160, TBC1D15, C12orf76, SLC38A12, CHMP6, SREK1IP1, PPP1R18, INIP, XK, MTURN, STX7, CTNNAL1, IFITM2, CHD8, MTF2, NEDD9, RPL6, KLRF1, RFC4, MRPL13, PARVG, IVNS1ABP, CORO1A, HNRNPM, SNX3, DOCK11, TOMM20, FAM177A1, STAU2, RAD23A, RPL32, INF2, FCGRT, SLC17A5, AP2B1, ETFB, HDAC3, RPS24, TPI1, MORC1, PSME2, ABCF1, SDCBP, CD4, NUP205, LGALS3BP, PTPN18, CRLS1, TFIP11, TMSB15A, SPG11, PTPN4, SMIM5, SERPINA1, PIM2, GOLT1B, MAP3K8, PPP1R14A, CWC22, PAIP2, TMEM179B, PLCB2, ECM1, GLRX, GPAA1, FBXO38, EIF1, FCER1G, STX1A, PRUNE1, CENPT, EXOSC9, PPM1A, SLC35D2, EIF2B4, SP100, PHKG2, TMEM40, MBD5, TALDO1, SNRNP27, CASP4, ACRBP, CAND1, MAP1LC3B, NSMCE4A, ICAM2, CCNG1, ANK1, NSA2, CTSH, SZRD1, SERPINI1, SF3B1, ATP6V1B2, TUBA4A, EEF1B2, LGALS12, BBOF1, CTDSPL, SNRPB2, RPL18, CDC42SE1, BAZ2A, BIRC6, CLK1, TRAPPC9, EPB41, MMS19, VPS26A, SIVA1, CLPX, SLA2, GNL2, TENT5C, ATIC, EZR, SRSF11, HSP90AB1, CD2, PLAAT1, SYTL3, TSPAN2, CFAP161, GOLGA4, CLK4, NKG7, CPNE5, PTPN22, UBXN2A, UPF3B, MCEMP1, CYC1, RAB11A, DCAKD, EXOSC8, GZMA, LUC7L, HIBCH, KIF22, BCCIP, PSMA3, SPTAN1, TBC1D4, CTNS, ARPC2, TMSB10, SPTLC1, CPVL, MIIP, TUBB4B, CLEC12A, DPP4, STON2, PWP1, SMTN, RPS3, GIMAP7, STX4, VCF2, TXNL4B, IFRD1, ANXA1, COPZ1, SIDT2, MLC1, ARGLU1, TIAL1, RPL29, DSE, TGFB1I1, TKFC, FKBP11, VAMP3, SMARCA2, PRDX4, GRAP2, ATP5MJ, UQCRC1, CMIP, MBOAT2, PIK3IP1, VPS13D, PACSIN2, GON4L, DCXR, PDIA3, POLR2F, VEPH1, DBI, TFPI, RHOH, NAXE, UQCRH, NDE1, FBXW5, SNRPE, MATR3, PAN2, NIPSNAP3B, ALG5, RB1CC1, MYL12A, NUTF2, PCP2, MRPL9, RPS27A, PTPA, USP25, IKBKG, RPL27A, MITD1, AZIN1, GP6, SNX29, ASH1L, DOCK8, ADAM28, MPIG6B, EEF1D, TST, NID1, BDP1, RPL37, ENO1, IMP4, ADK, MLH3, ZNF438, PTPN12, MAGED2, EHD3, ZZZ3, XPA, CRAT, LAIR1, CERT1, HMGN3, RGS18, CD44, SSBP2, CAVIN2, TPST2, GDI1, HNRNPDL, RPL19, MORF4L2, PILRA, AAAS, TMEM131L, CD36, ELK3, TRMT13, NFIB, BTAF1, USP15, STIM1, GNG11, LBR, CD74, THADA, RABAC1, CLEC1B, SELENOH, PFKL, NAGK, MED23, ACSBG1, CD59, IPO11, CHD1L, NCOR2, HBE1, METTL5, TREML1, CCDC88A, TTC17, ATP5ME, FCN1, CSTPP1, PLEKHO1, HUWE1, FYN, MYEOV, ILF2, ABHD4, CCNDBP1, CHMP5, HSPD1, ACER2, COTL1, PKHD1L1, MAP2K3, ASB8, RFXANK, ZC3H15, THBS1, LYRM1, VAMP8, DHX36, GET3, N4BP2L1, GK, TSPAN9, FERMT3, ATP1A1, FCHSD2, VAMP4, LTN1, ARHGAP18, BAG6, PUM1, PSIP1, FUS, RTN2, NTAN1, PUM3, RUFY1, PBRM1, ARAF, TCIRG1, WAS, SLFN5, COPA, MTIF2, C6orf62, ATRX, RPL24, ACTN1, BCAP31, ATP5MG, USP33, SH2D3C, PCYT1B, ATP5IF1, NDUFB2, RPS25, MPHOSPH10, MSANTD3, PSAP, KRR1, SMARCC2, NRDC, MRPS23, ANAPC5, SNAP23, ARMCX3, IFI27, GNAS, SELENOS, CRYL1, SERBP1, P2RX1, SVIP, AMN1, CD84, THOC1, ZNF185, SPIDR, PDCD11, TPM3, ORAI2, IFI16, NAA50, RSPRY1, DROSHA, UQCR10, WDR75, RBM26, BRIX1, ANO2, CD82, DDX24, SMC1A, POC5, PARK7, VIRMA, SPINT2, SUPT16H, ODF2L, PKM, ITGB2, GASK1A, VIM, RPUSD3, SERPINB9, NDUFA6, CFP, AKIP1, EIF2AK1, SSB, DAPP1, EMG1, TCTN3, GGA1, NUP214, CDK5RAP2, SUN1, FARS2, HSPA14, LSM2, CGRRF1, TNFSF10, MINK1, ERCC3, STRAP, ASAH1, RASSF4, FCGR3A, PPFIA1, ERAP2, ECE1, YIPF3, ZFAND6, GAPDH, RPS19, LTAP1, CNBP, RPL28, VDAC2, BBLN, MRPS7, LUC7L3, SLC44A2, YTHDC1, CFLAR, CCNY, NFKBIA, TMEM164, NOSIP, EIF2B2, NAPA, ATP6V1F, ANKRD36C, EFHC2, RIT1, SMAD2, TM4SF1, HSP90AA1, MMRN1, CYB5B, CCDC57, ZNFX1, OXNAD1, SREK1, MNAT1, ACAP1, FXYD5, TNFSF4, TUT4, VPS13B, TMEM258, DPY30, F13A1, CD69, WDR7, DERA, KANSL3, CFAP36, ACTB, NADSYN1, EIF1B, RNF24, ITGB1, UBAP1, DCTN2, RPL18A, LMLN, DICER1, SPAG7, SMARCC1, TLN1, SNRPD3, CRELD1, CORO1C, CYTH4, SNX1, PARVB, FECH, RNF11, GDE1, VDR, LTBP1, MYOM1, SP110, OCIAD2, TPM4, HNRNPA3, RHOBTB3, NT5M, HECTD1, RNF19A, CREM, RCOR3, RHOT2, NKAP, CYTIP, MRPL21, PLP2, IRF1, CDKL1, ZNF346, FAXDC2, ARPP19, DEDD, TMEM154, DDX60, RBM28, TARDBP, TRAPPC4, GUK1, DIS3, PLEKHB2, ENTPD5, EIF4B, HDGF, PLOD2, ITM2A, SAMM50, RESF1, DENND1C, HVCN1, RNF6, FLII, NLRP1, NAT10, ASNS, MIF4GD, STK40, GSTM2, NEK4, UFL1, DENND5A, MS4A1, ENO2, CSNK1A1, MED16, RPS16, DDX39A, SELL, GSN, RPL39, TRIM58, WDFY4, FUT8, CCDC66, RPS9, TRIM33, LSM6, MED4, CST7, HBG1, CTSW, ADD3, EIF4G1, TUBA1B, TRIM13, NCKAP1L, BCAP29, INTS3, FGR, RPS3A, EIF3H, LRP12, FCRL6, INTS10, SLC40A1, KLRC1, JAML, MTMR12, STK17B, ARID3B, NKIRAS2, TXNL1, APP, GRTP1, CTSS, CEP152, MPL, RELCH, ZRSR2, ATP6AP2, CLEC2D, SHOC2, ANXA7, BUB3, ARPC1B, KIN, MED10, NAP1L1, RPSA, MYL6, PDE2A, PRUNE2, LILRB2, UBE2B, STX8, DPCD, H3-3B, MYO3B, EED, BRD4, TCERG1, MARCHF6, ADA, KCTD20, TNFSF13B, CBLB, JAM3, TES, LDAF1, CTTN, MKRN1, UBE2R2, CCT6A, ATM, PTGS1, PCGF5, RAB28, VPS11, RPL14, LAPTM4B, FBL, ANO6, MCUR1, EPS15L1, PRKCB, IGSF6, FNBP4, CASP8AP2, SMCHD1, EPRS1, GLA, YWHAH, DOK2, EIF2A, CPSF1, PF4, GPR137, RORA, GLUL, CLK3, GADD45A, CEBPZ, LRP1
Column: mmc6.xlsx-NSCLC-Unnamed_1

Paper: PMC4644263 (part 2 of 12)
